Paper: PMC10318012
Source: Rummagene, which extracts columns of genes from supplementary tables. Genes are given as human symbols even where the study used another organism, and not in the table's order.

Column: 41467_2023_39311_MOESM1_ESM.pdf-6-Gene
Caption: period without insulin, glucocorticoids or growth factors after the 22-day differentiation process (Supplementary Fig. **1a**)  Supplementary information
Genes (13): CASP5 INSR GCK PCK1 RPLP0 TNF SLC2A2 G6PC1 IRS1 IRS2 CASP4 CASP1 NFKB2

Column: 41467_2023_39311_MOESM6_ESM.xlsx-Supplementary_Fig_1d-Supplementary_Fig_1d
Genes (6): NANOG HNF4A AFP ALB SOX17 POU5F1
